Paper: PMC11176081
Source: Rummagene, which extracts columns of genes from supplementary tables. Genes are given as human symbols even where the study used another organism, and not in the table's order.

Column: 41380_2023_2398_MOESM2_ESM.xlsx-S1_genes_l2g_0_5_locus-Unnamed_1
Genes (41): ADCY2 ADO ANK3 BCL11B C15orf40 CACNA1B CACNA1C CD47 CERS6 CNNM4 CUL4A DCLK3 FES FKBP2 GRIN2A GSDME HOMER1 KCNB1 LMAN2L MAD1L1 MATN4 MDFIC2 MRPS33 MSRA PLEC PLXNA4 RASGRP1 RPS6KA2 RTN4RL1 SCN2A SHANK2 SP4 SRPK2 SSBP2 STARD9 STK4 SYNE1 TENM4 THSD7A TRPT1 XPNPEP1

Column: 41380_2023_2398_MOESM2_ESM.xlsx-S2_genes_l2g_all_locus-Unnamed_9; 41380_2023_2398_MOESM2_ESM.xlsx-S2_genes_l2g_all_locus-Unnamed_10
Genes (446): ABCB11 ABT1 ACOT12 ACSF3 ADA ADAD1 ADCY2 ADIPOR2 ADO ADPRHL1 ADRM1 ALAS1 ALPK3 ANK3 ANKRD11 ANKRD23 ANKRD36 ANKRD39 ANO1 ANXA5 AP3B2 ARID5A ARL5B ASB16 ATG10 ATP11A ATP4B ATXN7L1 ATXN7L3 BAD BAP1 BBS7 BBX BHMT BHMT2 BLTP1 BNC1 BRD8 BTBD1 BTN1A1 BTN2A1 BTN2A2 BTN3A1 BTN3A2 BTN3A3 C15orf40 C5orf58 CABLES2 CACNA1B CACNA1C CACNA2D4 CACNB2 CASC3 CATSPERZ CCDC88B CCN5 CCNA2 CCR7 CD300LG CD47 CDC23 CDC25C CDC6 CDCA7L CDH15 CDH4 CDHR3 CDK1 CDK10 CDK12 CERS6 CFAP90 CFAP97D1 CHMP1A CIAO1 CKMT2 CMYA5 CNNM3 CNNM4 COBLL1 COX8A CPEB1 CPNE7 CRK CSF3 CSRNP3 CTNNA1 CTTN CUL4A DBNDD1 DBNDD2 DCLK3 DCP1B DCUN1D2 DEF8 DHRS9 DMGDH DNAH1 DNAH11 DNAJC4 DOCK2 DPEP1 DPH1 DRC4 DUSP3 EFCAB10 EGR1 EGR2 EHMT1 EPM2AIP1 EPPIN EPPIN-WFDC6 ERBB2 ESR1 ESRRA ETF1 EXOSC9 F10 F7 FADD FAHD2B FAM13B FAM171A2 FAM178B FAM53C FANCA FASTKD3 FBXO5 FER1L5 FERMT3 FKBP2 FLRT1 FOXI1 FSD2 FZD2 G6PC2 G6PC3 GALNT3 GATA5 GFRA3 GJD3 GLT8D1 GLYCTK GNL3 GOLGA4 GOLGA6L4 GOLGA6L9 GPATCH8 GPR137 GRB7 GRK1 GRN GRTP1 GSDMA GSDMB GSDME H1-1 H1-2 H1-3 H1-4 H1-6 H2AC4 H2AC6 H2AC7 H2AC8 H2BC10 H2BC3 H2BC4 H2BC5 H2BC6 H2BC7 H2BC8 H2BC9 H3C1 H3C2 H3C3 H3C4 H3C6 H3C7 H3C8 H4C1 H4C2 H4C3 H4C4 H4C5 H4C6 H4C7 H4C8 HDAC5 HDGFL3 HFE HHLA2 HIC1 HMGN4 HOMER1 HOMER2 HRH3 HROB HSPA9 IFT57 IGFBP4 IKZF3 IL2 IL21 INPP5K INSYN2B ITGA2B ITIH1 ITIH3 ITIH4 ITPRIPL1 JMJD1C JMY KANSL3 KCNIP1 KCNK15 KCNK4 KCNS1 KDM3B KIF20A KMT2E LAMA5 LAMP1 LCP2 LHFPL3 LMAN2L LRRC3C LRRFIP2 LRRTM2 LRTM2 LSM12 LSM14B MACROD1 MARK2 MATN4 MC1R MCF2L MDFIC2 MED24 MEOX1 METTL16 MIEN1 MITF MLH1 MNT MPP2 MPP3 MSL1 MSRA MTG2 MTRR MTX3 MUSTN1 MYCT1 MYH15 MYO1C MYOT NAA40 NAGS NCAPH NEK4 NEURL3 NEUROD2 NISCH NMB NME5 NOSTRIN NPY NR1D1 NRBF2 NRXN2 NSUN6 NT5DC2 NTSR1 NUDT22 ORMDL3 OSBPL2 OSBPL3 OTUB1 OVCA2 PABPC1L PALS2 PBRM1 PCID2 PDE8A PGAP3 PHF7 PI3 PIGT PITPNA PKD2L2 PKIG PLCB3 PNMT POC1A PPFIA1 PPM1M PPP1R14B PPP1R1B PPY PRDM7 PRDX5 PROZ PRPF8 PSMA7 PSMD3 PUS7 PYY RAMAC RAPGEFL1 RARA RASGRF2 RASGRP1 RASGRP2 RBBP8NL RBPJL RCOR2 REEP2 RFT1 RHOBTB1 RILP RIMS4 RINT1 RPA1 RPL13 RPS17 RPS21 RPS6KA4 RTKN2 RTN3 RTN4RL1 RUNDC3A SCARF1 SCN2A SCN3A SDC4 SEC11A SEMA3G SEMA4C SEMG1 SEMG2 SERPINF1 SERPINF2 SFMBT1 SGSM2 SHANK2 SLC22A11 SLC22A12 SLC22A31 SLC25A39 SLC28A1 SLC38A11 SLC39A12 SLC43A2 SLC4A1 SLC9D1 SLCO4A1 SLPI SMG6 SMIM43 SMYD4 SNRNP200 SOST SP4 SPATA2L SPATA33 SPC25 SPCS1 SPDL1 SPG7 SPINDOC SPINT3 SPIRE2 SPRED1 SRPK2 SRR SS18L1 SSBP2 STAB1 STAC STARD3 STIMATE STIMATE-MUSTN1 STIP1 STK39 STK4 SYNE1 SYS1 TAF4 TCAP TCF25 TENM4 TENT2 TFDP1 THBS4 THRA THSD7A TLCD2 TLR9 TM6SF1 TMEM101 TMEM106B TMEM127 TMUB2 TNKS TNNC1 TNS4 TOMM34 TOP2A TP53TG5 TRANK1 TRIM38 TRMT112 TRPC3 TRPT1 TSLIG3B TSR1 TUBB3 TWF2 UBTF UQCC5 VEGFB VIP VPS9D1 VWDE WDR73 WDR81 WDR82 WFDC12 WFDC2 WFDC5 WFDC6 WFDC8 WHAMM WIPF2 WNT8A YWHAB ZCCHC9 ZFTA ZNF276 ZNF322 ZNF365 ZNF592 ZNF778 ZPBP2 ZSCAN2

Column: 41380_2023_2398_MOESM2_ESM.xlsx-S2_genes_l2g_all_locus-Unnamed_11
Genes (34): ADCY2 ADO ANK3 BLTP1 BTN2A1 CACNA1C CACNB2 CD47 CERS6 CNNM4 CUL4A FKBP2 GSDMA HDAC5 HOMER1 HOMER2 INSYN2B KDM3B OSBPL2 PBRM1 RPL13 RTN4RL1 SCN2A SHANK2 SP4 SRPK2 SSBP2 STK4 SYNE1 TENM4 THRA THSD7A TNKS ZSCAN2

Column: 41380_2023_2398_MOESM2_ESM.xlsx-S3_loci_missing_nearest-Loci_with_no_gene_L2G_0_50_showing_gene_closest_to_GWAS_locus
Genes (19): ACTN3 BLTP1 BTN2A1 CACNB2 FADS2 GSDMA HAPSTR1 HDAC5 INSYN2B KDM3B MSRA OSBPL2 PACS1 PBRM1 POU3F2 RPL13 SLC25A17 THRA ZSCAN2

Column: 41380_2023_2398_MOESM2_ESM.xlsx-S4_sWSR_glm_CV_coefficients-Logistic_regression_cross-validation_Model_coefficients; 41380_2023_2398_MOESM2_ESM.xlsx-S9_sWSR_glm_4cortical_coeffs-Logistic_regression_fitted_with_all_4_cortical_datasets_pooled_Model_coefficients
Genes (53): ADCY2 ADO ANK3 BCL11B BLTP1 BTN2A1 C15orf40 CACNA1B CACNA1C CACNB2 CD47 CERS6 CNNM4 CUL4A DCLK3 FADS2 FES FKBP2 GRIN2A HAPSTR1 HDAC5 HOMER1 KCNB1 KDM3B LMAN2L MAD1L1 MRPS33 MSRA OSBPL2 PACS1 PBRM1 PLEC PLXNA4 POU3F2 RASGRP1 RPL13 RPS6KA2 RTN4RL1 SCN2A SHANK2 SLC25A17 SP4 SRPK2 SSBP2 STARD9 STK4 SYNE1 TENM4 THRA THSD7A TRPT1 XPNPEP1 ZSCAN2
